Paper: PMC6436215 (part 8 of 8)
Gene lists read by software from the paper's tables and supplementary files (Rummagene). Names were converted to human gene symbols, whatever the organism studied; row order is not kept.

Column: 13073_2019_626_MOESM2_ESM.xlsx-NCM-Unnamed_105
Genes (39): GPKOW, H3C3, JMJD1C, KAT8, KIF11, MAP2K5, MCM2, MFAP1, MTA3, MYLK, NDUFAB1, NPR2, PAG1, PIKFYVE, PLEC, POLE2, POLR2G, PPP3CC, PSMD5, RACGAP1, RCC2, RFC2, RPA1, RPL36AL, SLC2A1, SLC45A2, SPARC, SRPRB, SUPT16H, TCF3, TFPI, TGFB3, TNFRSF21, TUBGCP3, VCAN, WNT11, WNT5B, WTAP, YWHAQ

Column: 13073_2019_626_MOESM2_ESM.xlsx-NCM-Unnamed_106
Genes (37): H2AX, H3C4, KAT8, KDM6A, KIF15, MAP3K3, MCM3, MGA, MYO1C, NCAPD3, NDUFB1, NUDC, PARP4, PIP4K2A, PNMT, POLE3, POLR2I, PRKCA, RACGAP1, RAD1, RFC3, RHOH, RPA3, RPL38, SMAD1, SORT1, SPP1, SSR4, TBL1X, TGFBR2, TIMM13, TK1, TOP2A, UBE2T, WWP1, YY1, ZEB1

Column: 13073_2019_626_MOESM2_ESM.xlsx-NCM-Unnamed_107
Genes (34): H3C6, HAT1, KDM2A, KIF11, KIF20A, MBTPS2, MCM4, MIS18A, MYO5A, NCAPG, NDUFB11, OGT, PCK1, PKD1, POLQ, PPARG, PPM1D, PSMB4, RAD1, RAD51, RFC5, RHOV, RPL4, SAP30, SMC2, SPTBN1, ST6GALNAC1, STXBP2, TDG, TIMM44, TIMP1, TLE2, TOPBP1, UGT8

Column: 13073_2019_626_MOESM2_ESM.xlsx-NCM-Unnamed_108
Genes (34): H3C7, HAUS8, KDM6A, KIF15, KIF23, MCM6, MEAF6, MIS18BP1, MYO9B, NCAPH, NDUFB2, PAX6, PDE4C, PKD2, PPP2R3B, PRKAB1, PRKCI, PSMD6, RAD21, RFC2, RIOK1, RMI1, RPL5, SCLT1, SMC3, SRGAP1, SUOX, TDP1, TEC, TIMP2, TNRC6C, TOP2A, TPX2, USP39

Column: 13073_2019_626_MOESM2_ESM.xlsx-NCM-Unnamed_109
Genes (33): H3C8, HDAC2, KIF11, KIF20A, KIF26A, MCM9, MED8, MSH2, NDC80, NDUFB9, NEDD4, PCBP2, PECR, PLXND1, PPP2R5D, PRKD2, PSEN1, PSMD8, RFC1, RMI1, RMI2, RNF139, RPL8, SKA1, SMC4, SRGN, TBC1D14, TEAD3, THRA, TNFAIP3, TRAP1, TUBA4A, USP7

Column: 13073_2019_626_MOESM2_ESM.xlsx-NCM-Unnamed_110
Genes (33): H3C10, HEYL, KIF15, KIF23, KIF2C, MDC1, MEF2C, MYBL2, NEDD1, NID1, NR0B2, PCNT, PFKFB2, POLH, PRKRA, PRSS1, PTGES3, RAB5A, RING1, RNF220, RNGTT, RPA2, RPLP1, SKA2, SMC5, STARD13, THRB, TMED10, TRPC1, TUBB4B, U2AF1, UNC13B, VPS72

Column: 13073_2019_626_MOESM2_ESM.xlsx-NCM-Unnamed_111
Genes (33): H3C11, HIPK1, KIF26A, KIF4A, MGA, MME, NCAPD3, NEK2, NR1H3, NR3C1, PDGFRA, PI4K2B, PRKD1, PRPF38A, PRSS3, RAB8B, RACGAP1, RMI1, RPA1, RPL36AL, RPS15A, RRM2, SKP2, SMURF2, STARD8, THUMPD1, TKFC, TMED2, TUBGCP4, UGCG, UPF3B, WNT10B, YEATS4

Column: 13073_2019_626_MOESM2_ESM.xlsx-NCM-Unnamed_112
Genes (33): H1-4, H3C12, KIF2C, KIF5B, KIFC1, MIB2, MTOR, NCAPH, NELFE, NR2C2AP, NRG1, PFN2, PIK3AP1, PRKD3, PSEN1, PSMB1, RAD17, RAD51, RPA1, RPA3, RPL4, RPS23, SGO1, SMC1A, SNW1, TGFB1I1, TK1, TOMM40, TRPM4, UBE2C, UPP1, WDR5, XAB2

Column: 13073_2019_626_MOESM2_ESM.xlsx-NCM-Unnamed_113
Genes (32): HJURP, HMGB2, KIF4A, KIFC1, KMT2A, MSH2, NCAM1, NDC80, NFYB, NR2F6, NT5E, PIAS2, PIK3R3, PROS1, PSMB6, PTK2B, RAD18, RAD9A, RPS16, RPS25, RSF1, SAP30, SH3GL2, SMC2, SPDL1, TGFB2, TLE2, TRMT10A, TRPM5, USP1, VEGFB, XPO5

Column: 13073_2019_626_MOESM2_ESM.xlsx-NCM-Unnamed_114
Genes (29): HLTF, HMGCS1, KIFC1, KLC3, KNL1, MYB, NCKIPSD, NEK2, NINL, NR4A1, P3H1, PIK3CD, PKN1, PSMD10, PSMD6, RAB11A, RAF1, RALBP1, RPS29, SAP30, SEC61B, SKA2, SMC4, SPTLC1, THBS1, TNFRSF10A, TRMT10C, UGT8, WWTR1

Column: 13073_2019_626_MOESM2_ESM.xlsx-NCM-Unnamed_115
Genes (29): HMGCS1, ID1, KIFC2, KMT2A, KNTC1, NCAPD3, NECTIN3, NFKBIB, NIPBL, P3H2, PAFAH1B3, PIKFYVE, PLCB2, PSMD3, PSMD8, RAB6A, RBBP8, RBM28, RPS6KA1, RSL24D1, SEC61G, SENP1, SKP2, SPDL1, SRSF11, TIMP1, TNFSF10, TST, VAV1

Column: 13073_2019_626_MOESM2_ESM.xlsx-NCM-Unnamed_116
Genes (28): HMMR, IFI30, KMT2C, KNL1, LBR, NCAPH, NFIC, NFYB, NSD3, PAFAH2, PARVA, PIP4K2A, PLIN2, PSMD5, QTRT1, RARA, RBM5, REV1, RPS6KB2, SET, SF3B5, SMARCB1, SSRP1, SUN1, TIMP2, TOP2A, TYR, VDR

Column: 13073_2019_626_MOESM2_ESM.xlsx-NCM-Unnamed_117
Genes (29): ID1, IFNGR1, KNL1, LAMA5, LEMD2, NCAPH2, NFIX, NIPBL, NUF2, PCK1, PDGFA, PLA2G15, PLAAT4, PMVK, PTBP1, RAB13, RBMX, RFC1, RRN3, SETD7, SGO1, SLC25A5, SMC1A, SUN1, SYNE2, TKT, TXN, TYW1, WASL

Column: 13073_2019_626_MOESM2_ESM.xlsx-NCM-Unnamed_118
Genes (29): IFNLR1, ILF2, KNTC1, LAMB3, LEO1, NDUFA8, NHP2, NOTCH3, NUP107, PDE9A, PFN1, PLCG1, PRKAB1, RAB27A, RAD51, RBPJ, REN, RHOF, SEC11C, SF3B5, SKA1, SMARCC1, SMC1B, SUPT16H, TCF3, TLN1, TYW5, UBA6, WNT11

Column: 13073_2019_626_MOESM2_ESM.xlsx-NCM-Unnamed_119
Genes (27): IL15RA, ING2, KPNA5, LBR, LMNB1, NDUFAB1, NKX2-2, NUF2, NUP153, PDHA1, PLAT, PNPLA3, PSTPIP1, RAB6B, RBBP7, RBSN, RHOV, RPL10, SF1, SKA2, SNRNP200, SNRPD1, SUV39H2, THBS1, TNFRSF11B, UBE2A, UCKL1

Column: 13073_2019_626_MOESM2_ESM.xlsx-NCM-Unnamed_120
Genes (27): IL20RB, ITSN1, LEMD3, LIG1, LSM2, NDUFB1, NME4, NUMA1, NUP155, PDK2, PLAU, PNPLA6, PTPN6, RAB8B, RBMX, RCHY1, RIF1, RUNX1, SF3B2, SKP2, SNRPF, SORT1, SYCE2, TJP1, TNFRSF1A, UBE2D1, ULK3

Column: 13073_2019_626_MOESM2_ESM.xlsx-NCM-Unnamed_121
Genes (27): IL4R, JADE1, LEO1, LMNB1, MBD4, NDUFB9, NTNG2, NUP188, OIP5, PDK3, PLAUR, POLR3D, QPRT, RAD17, RECK, RHOH, RMI1, SEL1L, SKP2, SMAD1, SRSF1, SRSF7, TCP1, TK1, TNS3, UPF2, USF2

Column: 13073_2019_626_MOESM2_ESM.xlsx-NCM-Unnamed_122
Genes (28): ILF2, KAT6B, LFNG, LSM1, MBIP, NDUFS6, NUDT16, NUP43, ORC2, PDK4, PLK2, POLR3G, RAB40B, RAD18, RHOA, RHOT1, RRM1, SELENOS, SLC25A5, SMARCA5, SMC1A, SRSF5, SUV39H1, TDG, TOP2A, TPM1, UPF3B, VAC14

Column: 13073_2019_626_MOESM2_ESM.xlsx-NCM-Unnamed_123
Genes (28): ING2, KAT8, LMNB1, LSM2, MCM2, NDUFV1, NUP54, OSBP, PARVB, PLA2G2F, PLK3, POLR3GL, RAD23A, RARA, RHOBTB1, ROR2, RSF1, SLC12A7, SMC1A, SMC2, SMG7, SRSF7, SYCE2, TIMELESS, TPR, TRIO, USP7, VAV1

Column: 13073_2019_626_MOESM2_ESM.xlsx-NCM-Unnamed_124
Genes (28): INO80C, KDM6A, LSM3, MAML1, MCM3, NEIL1, NUP85, OVGP1, PDE4B, PLA2G3, PLOD2, PPP3CC, RECK, RET, RHOJ, RPA1, SET, SLC26A9, SMC2, SMC3, SNRNP200, SUPT16H, SYCP2, TPX2, TRPC1, TUBA4A, VCL, WWP1

Column: 13073_2019_626_MOESM2_ESM.xlsx-NCM-Unnamed_125
Genes (26): IP6K2, KIF11, LSM4, MAP3K8, MCM6, NEK9, OIP5, PAF1, PDGFRB, PLA2G6, PLOD3, PRKCA, RETN, RHOBTB1, RPA2, RPL14, SETD2, SLC50A1, SMC4, SNRPD3, SYNE2, TAF1B, TUBA1B, UBE2D1, WNT3, WWP2

Column: 13073_2019_626_MOESM2_ESM.xlsx-NCM-Unnamed_126
Genes (27): IRF3, KIF15, MAD2L2, MBIP, MDC1, NELFCD, ORC2, PAPOLA, PDHB, PML, PMPCB, PSMD6, RGS14, RHOJ, RPA3, RPS27L, SGF29, SNRNP200, SNW1, SOX9, SPC25, TAF11, TAF1D, TUBB, TUBB2A, UPF3B, WNT7B

Column: 13073_2019_626_MOESM2_ESM.xlsx-NCM-Unnamed_127
Genes (27): IRF6, KIF20A, MASTL, MDK, MEAF6, NFIA, ORC3, PARD6B, PDK1, PNMT, POLR3D, PSMD8, RGS6, RHOQ, RRAGD, RRM1, SGO1, SORT1, SPRR3, SPRTN, SRSF11, TAF4, TRAP1, TUBB2B, UGCG, VCL, WTAP

Column: 13073_2019_626_MOESM2_ESM.xlsx-NCM-Unnamed_128
Genes (26): ISG15, KIF23, MBD4, MECOM, MFAP1, NFRKB, ORC6, PDS5A, PFN2, PNPLA7, PPP1R15A, PTDSS2, RHOB, RPA2, RRP9, RTF1, SH3RF1, SRD5A3, SREBF2, SUV39H2, TFDP1, TRMT61B, UBE2T, UGDH, WEE1, YES1

Column: 13073_2019_626_MOESM2_ESM.xlsx-NCM-Unnamed_129
Genes (27): ITGB4, KIF26A, MCM3, MED10, MGA, NFYC, PAF1, PIK3CD, PKMYT1, POLR3K, PRKD1, RAB8B, RPL41, RSU1, SACM1L, SAE1, SIAH1, SRGAP3, SSR4, SYCE2, SYNE2, TIMELESS, TSFM, UBTF, UGT2B7, WNT3, YWHAQ

Column: 13073_2019_626_MOESM2_ESM.xlsx-NCM-Unnamed_130
Genes (26): ITGB6, KIF2C, MCM6, MED20, MIS18A, NR2C2, PCNT, PIN1, PKP4, PRDX2, PRNP, RBM28, RPS19, SAE1, SDC2, SKA2, SRP54, STARD3, SYCP2, TBL1X, TOP2A, TTC5, VCAM1, WDHD1, WNT7B, YY1

Column: 13073_2019_626_MOESM2_ESM.xlsx-NCM-Unnamed_131
Genes (26): JAG2, KIF4A, MCM9, MED23, MIS18BP1, NR2F6, PDS5A, PKM, PLK1, PRDX4, PROS1, RBM5, RSPO1, SAP30, SEC61A2, SKIL, SRSF7, STS, SYDE2, TCF3, TOP2B, TUFM, VCL, WEE1, YWHAQ, ZRANB1

Column: 13073_2019_626_MOESM2_ESM.xlsx-NCM-Unnamed_132
Genes (25): KAT8, KIFC1, MDC1, MED30, MSH2, NR4A1, PHF20, PKN1, PLK4, PSEN2, PTPN1, RBMX, RXFP4, SDC2, SEC11C, SENP1, SLC2A1, SUPT16H, SYVN1, TAF11, TIMELESS, TOPBP1, UMPS, VIM, WRN

Column: 13073_2019_626_MOESM2_ESM.xlsx-NCM-Unnamed_133
Genes (25): KDM2A, KNL1, MEAF6, MED6, MSH6, NTHL1, PLCG1, PLK4, PMVK, PTX3, RAB3A, RECK, SDC3, SDHC, SEC61A2, SHMT1, SMAD1, SYDE2, TACR2, TAF2, TK1, TXNL4A, UQCRC2, WDR1, XRCC3

Column: 13073_2019_626_MOESM2_ESM.xlsx-NCM-Unnamed_134
Genes (24): KDM6A, KNTC1, MFAP1, MND1, MSL1, NUDT21, PLIN2, POLA2, POLD3, PXN, RARA, RHOA, SDHB, SEC11C, SF3A3, SHPRH, SMAD6, TAF5, TFDP1, THRB, TOP2A, UBE2T, USP3, WWTR1

Column: 13073_2019_626_MOESM2_ESM.xlsx-NCM-Unnamed_135
Genes (23): KIF11, KPNA5, MGA, MSH2, MSL2, NUMA1, PNPLA3, POLD2, POLE, RAB27A, RBP2, RIOK2, SEC13, SGPP2, SH3KBP1, SMAD1, SMARCA5, TAF7, TMED10, TUBG1, USP1, USP7, ZEB1

Column: 13073_2019_626_MOESM2_ESM.xlsx-NCM-Unnamed_136
Genes (23): KIF15, LBR, MIS18BP1, MSH6, MTA1, NUP155, PNPLA6, POLD3, POLE2, RELB, ROBO1, RORC, SLC29A1, SMAD6, SMC2, SMG9, TAF9B, TRPM2, TTC5, TYMS, UTP18, ZWINT, ZYX

Column: 13073_2019_626_MOESM2_ESM.xlsx-NCM-Unnamed_137
Genes (22): KIF24, LEMD2, MSL1, MTA3, NUP188, PALS1, POLE, POLE3, POLR2E, RHOG, RPL14, SDHC, SGO1, SLC4A1, SMAD9, SMC3, SNAI1, TBL1X, TRPM4, UBAC1, UBE2T, VHL

Column: 13073_2019_626_MOESM2_ESM.xlsx-NCM-Unnamed_138
Genes (22): KIF26A, LEO1, MSL1, MSL2, MTF2, NXF1, POLE2, POLR3G, PPP1R13L, RIN1, RPS27L, SELENOS, SH3KBP1, SLC4A2, SMC4, SNRNP200, SOD1, TCF3, TRPV6, UPF1, WDR12, XRCC3

Column: 13073_2019_626_MOESM2_ESM.xlsx-NCM-Unnamed_139
Genes (22): KIF2C, LIN52, MSL2, MYBL2, NCAPD3, ORC2, POLR3GL, PPIL1, PPP5C, RRAS, RSU1, SGK2, SLC4A8, SMC5, SNRNP40, SPDL1, SPRY2, TDG, UBC, UPF2, WDR33, ZWINT

Column: 13073_2019_626_MOESM2_ESM.xlsx-NCM-Unnamed_140
Genes (21): KIF4A, LMNB1, MTF2, NCAPD3, NCAPG, ORC6, POLR3H, PPP2R3B, PRC1, RTN4, SACM1L, SLC25A13, SMG5, SNRPA, SPRY2, SSR2, STAG1, TDP1, UPF3B, VDR, WDR43

Column: 13073_2019_626_MOESM2_ESM.xlsx-NCM-Unnamed_141
Genes (19): KIFC1, LSM1, MYL12B, NCAPG, NCAPH, PAPOLA, PPP2R5D, PRKCI, SAE1, SEC23A, SLC27A3, SNRPG, SORBS1, STAM, SYNE2, TGFB3, USP7, WNT11, YEATS4

Column: 13073_2019_626_MOESM2_ESM.xlsx-NCM-Unnamed_142
Genes (20): KMT2A, LSM2, MYL6, NCAPG2, NDC80, PARP2, PPP3CC, PRC1, PRKD2, SDC2, SEMA3A, SLC27A4, SPHK2, SRRM1, STAMBPL1, TACC3, TIMELESS, WDR5, XDH, ZC3H8

Column: 13073_2019_626_MOESM2_ESM.xlsx-NCM-Unnamed_143
Genes (17): KNL1, LSM6, NCAPH, NDC80, NEDD1, PCBP1, PRIM1, PRKCA, PROC, SDC3, SERPINE1, SLC35A1, SPRY1, SRSF1, STARD8, TAF5, TOP2A

Column: 13073_2019_626_MOESM2_ESM.xlsx-NCM-Unnamed_144
Genes (18): KNTC1, LTV1, NCAPH2, NECTIN1, NEK2, PCK2, PRPF3, PRPF31, PSMB5, SEC13, SERPINE2, SMAD6, SPTB, SRSF11, SUGP1, SYDE1, TCF3, TOP2B

Column: 13073_2019_626_MOESM2_ESM.xlsx-NCM-Unnamed_145
Genes (18): LAMA5, MAD2L2, NDC80, NEDD1, NELFE, PHF2, PSEN1, PSMB6, PTGFR, SEC22C, SERPINH1, SPTLC2, SRSF2, ST6GALNAC1, SUPT5H, TBCB, TCP1, TUBA4A

Column: 13073_2019_626_MOESM2_ESM.xlsx-NCM-Unnamed_146
Genes (18): LAMB3, MAML1, NEDD1, NEK2, NFRKB, PHF5A, PSENEN, PSMD5, RAF1, SEC23A, SGK1, SRSF4, SSR2, ST8SIA3, SYDE1, TDP2, THBS2, TUBB

Column: 13073_2019_626_MOESM2_ESM.xlsx-NCM-Unnamed_147
Genes (18): LBR, MBD4, NEK2, NFRKB, NFYB, PKMYT1, PSMA3, RACGAP1, RBM28, SEC61A1, SH3KBP1, SRSF7, SSR4, STS, TBCB, TERF2, TIMP1, UBTF

Column: 13073_2019_626_MOESM2_ESM.xlsx-NCM-Unnamed_148
Genes (17): LEMD2, MBIP, NFYB, NINL, PNKP, PSMA4, RAD1, RBM5, SF3A1, SLC35D2, SRSF9, TBL1X, TFRC, THY1, TIMELESS, TLN1, USP1

Column: 13073_2019_626_MOESM2_ESM.xlsx-NCM-Unnamed_149
Genes (18): LEMD3, MCM2, NGEF, NINL, NIPBL, POLA2, PSMB1, RAD21, RBMX, SF3A3, SNAI2, SSRP1, TEC, TGFB3, TJP1, TLN1, TLN2, USP28

Column: 13073_2019_626_MOESM2_ESM.xlsx-NCM-Unnamed_150
Genes (17): LEO1, MCM3, NINL, NIPBL, NSD3, POLD3, PSMB6, RAD51C, RBPJ, SHC1, SNAPC1, SUPT16H, TFB2M, THRA, TNKS, TPR, WRN

Column: 13073_2019_626_MOESM2_ESM.xlsx-NCM-Unnamed_151
Genes (18): LFNG, MCM6, NIPBL, NSD3, NSL1, POLE, PSMD11, REEP2, RFC1, SHC2, SOCS5, SUZ12, TIMM13, TNFRSF1B, TNPO1, TNRC6C, TPX2, ZNF217

Column: 13073_2019_626_MOESM2_ESM.xlsx-NCM-Unnamed_152
Genes (16): LMNB1, MDC1, NOTCH3, NSL1, NUF2, POLE2, PSMD3, RFC2, RGL1, SLIT2, SORBS3, SYDE2, TIMM17A, TOP2B, TUBA4A, UGT8

Column: 13073_2019_626_MOESM2_ESM.xlsx-NCM-Unnamed_153
Genes (17): MAML1, MEAF6, NR2C1, NUF2, NUP153, POLE3, PSMD5, RFC5, RGS4, SMG9, SP100, TBL1X, TKFC, TRPC1, TUBA1A, TUBB4B, UQCRQ

Column: 13073_2019_626_MOESM2_ESM.xlsx-NCM-Unnamed_154
Genes (17): MAP3K8, MFAP1, NSMCE4A, NUP153, NUP155, POLQ, PSMD7, RHOA, RHOH, SNAI1, SPARC, TCF3, TLE3, TRPC3, TUBA1B, UTP14C, VAPA

Column: 13073_2019_626_MOESM2_ESM.xlsx-NCM-Unnamed_155
Genes (17): MBIP, MFAP4, NUMA1, NUP155, NUP188, POLR3E, PTGES3, RIF1, RINT1, SNAP25, SPHK1, TGFB3, TOMM40, TUBA1A, TUBB, WAPL, WASL

Column: 13073_2019_626_MOESM2_ESM.xlsx-NCM-Unnamed_156
Genes (17): MCM2, MGA, NUMB, NUP188, NUP54, POLR3K, RAB10, RING1, ROBO1, SNRNP40, SPRY2, TOP2A, TSN, TUBA1B, TUBB2A, WDR5, ZNRF3

Column: 13073_2019_626_MOESM2_ESM.xlsx-NCM-Unnamed_157
Genes (16): MFAP1, MIS18A, NUP153, OIP5, ORC3, POU2F1, RAB11A, RMI1, ROR2, SPTBN1, SSR2, TOP2B, TUBB, TUBB2B, TXN2, WEE1

Column: 13073_2019_626_MOESM2_ESM.xlsx-NCM-Unnamed_158
Genes (16): MGA, MND1, NUP210, ORC2, ORC6, PPA1, RACGAP1, RPL14, RSF1, ST3GAL2, STXBP1, TUBB2A, TUBG1, TYMS, UCKL1, WRN

Column: 13073_2019_626_MOESM2_ESM.xlsx-NCM-Unnamed_159
Genes (16): MIB2, MPHOSPH10, NUP54, ORC3, PARP1, PRIM1, RAD1, RPL15, SAP130, ST3GAL3, SUGP1, TUBB2B, TYMS, UBA2, UCP3, XRCC3

Column: 13073_2019_626_MOESM2_ESM.xlsx-NCM-Unnamed_160
Genes (16): MIS18BP1, MSH2, OIP5, ORC6, PARP2, PRKRA, RAD21, RPS27L, SAP30, STARD13, TBCB, TYMS, U2AF1, UBE2E1, UNC13B, ZWINT

Column: 13073_2019_626_MOESM2_ESM.xlsx-NCM-Unnamed_161
Genes (15): MSH6, ORC2, PAF1, PALS1, PCNT, RAB6A, RAD51, RPS28, SCLT1, STAT2, TBXA2R, UBA1, UBE2C, UBE2M, UQCR10

Column: 13073_2019_626_MOESM2_ESM.xlsx-NCM-Unnamed_162
Genes (15): MSH2, MSL1, ORC3, PARG, PDE7A, RAD1, RAD9A, RRP9, SETD7, STK4, TCF12, UBE2B, UBE2V2, UQCRQ, USP4

Column: 13073_2019_626_MOESM2_ESM.xlsx-NCM-Unnamed_163
Genes (15): MSL1, MSL2, ORC4, PARP2, PHF20, RAD51, RBBP6, RSU1, SGO2, SYDE1, TCF4, UBE2E1, UBTF, UTP11, WNT11

Column: 13073_2019_626_MOESM2_ESM.xlsx-NCM-Unnamed_164
Genes (15): MSL2, MTA1, OVGP1, PCGF6, PIF1, RAD9A, RBBP8, RUVBL2, SHPRH, TFPI, TGFB1I1, UBE2J1, USP9X, UTP18, WWP1

Column: 13073_2019_626_MOESM2_ESM.xlsx-NCM-Unnamed_165
Genes (14): MTA3, MTF2, PAIP1, PCNT, PIN1, RAE1, REL, S100B, SKA1, TGFBR2, THY1, UBE2M, VHL, WDR45B

Column: 13073_2019_626_MOESM2_ESM.xlsx-NCM-Unnamed_166
Genes (14): MTF2, NADK2, PAPOLA, PDS5A, PKMYT1, RCOR1, RFC3, SAMM50, SKA2, THBS2, TLR4, UBTF, WDR12, WNT2B

Column: 13073_2019_626_MOESM2_ESM.xlsx-NCM-Unnamed_167
Genes (14): MYBL2, NDC80, PARD3, PDS5B, PLK4, REV1, RFC5, SEC22C, SKP2, THY1, TNKS, UIMC1, WDR46, WNT6

Column: 13073_2019_626_MOESM2_ESM.xlsx-NCM-Unnamed_168
Genes (14): MYL6, NEDD1, PARD6A, PHF20, PMVK, RFC3, RHOV, SEC61A1, SMC1A, TIMP1, TNPO1, UQCRH, WTAP, ZBTB17

Column: 13073_2019_626_MOESM2_ESM.xlsx-NCM-Unnamed_169
Genes (14): NCAPD3, NEK2, PARD6B, PKN3, POLA2, RFC5, RMI1, SF3A1, SMC2, TIMP2, TOP2B, VARS1, XPO5, ZMAT5

Column: 13073_2019_626_MOESM2_ESM.xlsx-NCM-Unnamed_170
Genes (12): NCAPG, NFRKB, PARG, PLK1, POLD2, RMI1, RND1, SF3A3, SKIC3, SMC4, TIMP3, VHL

Column: 13073_2019_626_MOESM2_ESM.xlsx-NCM-Unnamed_171
Genes (12): NCAPH, NFYB, PARP2, PLK4, POLD3, RMI2, RPA3, SFRP1, SPC24, TLN1, TUBA1A, WDR48

Column: 13073_2019_626_MOESM2_ESM.xlsx-NCM-Unnamed_172
Genes (12): NDC80, NIPBL, PCGF6, POLA2, POLE, RPA2, RPS6KA1, SHC4, SPDL1, TPM1, TUBA1B, YARS1

Column: 13073_2019_626_MOESM2_ESM.xlsx-NCM-Unnamed_173
Genes (11): NEDD1, NMNAT3, PDS5A, POLD3, POLE2, RPS27A, RPS6KA6, SKI, SSRP1, TPM4, TUBB

Column: 13073_2019_626_MOESM2_ESM.xlsx-NCM-Unnamed_174
Genes (11): NEK2, NOTCH3, PEX13, POLE, PPIH, RSF1, SAFB, SLIT2, SUPT16H, TRIO, TUBB2A

Column: 13073_2019_626_MOESM2_ESM.xlsx-NCM-Unnamed_175
Genes (11): NELFE, NT5C2, PEX3, POLE2, PRC1, RTF1, SCD, SMAD5, SUV39H2, TRIP10, TUBB2B

Column: 13073_2019_626_MOESM2_ESM.xlsx-NCM-Unnamed_176
Genes (10): NFYB, NUDT21, PIAS4, POLE3, PRPF3, SET, SMAD9, SYCE2, TWIST1, UGCG

Column: 13073_2019_626_MOESM2_ESM.xlsx-NCM-Unnamed_177
Genes (11): NINL, NUMA1, PKP4, PPIH, PSENEN, SETD7, SETDB1, SMARCD3, SYCP2, UBA2, UPP1

Column: 13073_2019_626_MOESM2_ESM.xlsx-NCM-Unnamed_178
Genes (11): NIPBL, NUP153, PLK4, PPIL1, PSMC3IP, SF3B1, SFI1, SMG9, SYDE2, UBA52, VEGFB

Column: 13073_2019_626_MOESM2_ESM.xlsx-NCM-Unnamed_179
Genes (10): NSD2, NUP155, POLD3, PPP1R12A, RACGAP1, SGF29, SNAI1, TACC3, UBE2E1, VIM

Column: 13073_2019_626_MOESM2_ESM.xlsx-NCM-Unnamed_180
Genes (11): NSD3, NUP188, POLE, PPP2R3B, RAD1, SH3RF1, SMARCB1, SNAP25, TADA1, UBE2G2, WDR1

Column: 13073_2019_626_MOESM2_ESM.xlsx-NCM-Unnamed_181
Genes (11): NSL1, NUP54, POLE2, PPP2R5D, RAD21, SIAH1, SMC1A, SNAPC2, TAF11, UBE2M, WWTR1

Column: 13073_2019_626_MOESM2_ESM.xlsx-NCM-Unnamed_182
Genes (11): NUF2, NXF1, POLE3, PPP2R5E, RAD51C, SKA2, SNRNP40, SPRTN, TAF2, UCHL1, ZEB1

Column: 13073_2019_626_MOESM2_ESM.xlsx-NCM-Unnamed_183
Genes (10): NUP107, OIP5, PPIP5K1, PRC1, RAD9A, SKA3, SNRPC, SRSF5, TAF5, USE1

Column: 13073_2019_626_MOESM2_ESM.xlsx-NCM-Unnamed_184
Genes (10): NUP133, ORC2, PPP1R12A, PRPF3, RCOR1, SKIL, SSR2, SSU72, TAF9B, USP11

Column: 13073_2019_626_MOESM2_ESM.xlsx-NCM-Unnamed_185
Genes (10): NUP153, ORC3, PPP2R5C, PSMB6, RFC1, SMAD1, ST8SIA2, STX17, TCP1, USP4

Column: 13073_2019_626_MOESM2_ESM.xlsx-NCM-Unnamed_186
Genes (10): NUP155, OSBP, PRDX1, PSMD5, RFC2, SMAD6, STX18, STX6, TDG, UTP11

Column: 13073_2019_626_MOESM2_ESM.xlsx-NCM-Unnamed_187
Genes (10): NUP188, OVGP1, PRKCI, RACGAP1, RFC3, SMARCA5, STXBP1, SURF1, TIMELESS, VARS1

Column: 13073_2019_626_MOESM2_ESM.xlsx-NCM-Unnamed_188
Genes (10): NUP43, PAF1, PROC, RAD1, RFC5, SMC2, SUGP1, SUV39H1, TIPIN, WDR12

Column: 13073_2019_626_MOESM2_ESM.xlsx-NCM-Unnamed_189
Genes (10): NUP54, PAPOLA, PRPF3, RAD21, RING1, SMC3, SUPT5H, SUZ12, TPX2, WDR46

Column: 13073_2019_626_MOESM2_ESM.xlsx-NCM-Unnamed_190
Genes (10): NUP85, PARD6B, PSEN1, RAD51C, RMI1, SMC4, SYNE2, TADA3, TTK, WIPF1

Column: 13073_2019_626_MOESM2_ESM.xlsx-NCM-Unnamed_191
Genes (10): OIP5, PARG, PSMA3, RAD9A, RMI2, SNRNP200, SYVN1, TAF6, TUBA1B, YARS1

Column: 13073_2019_626_MOESM2_ESM.xlsx-NCM-Unnamed_192
Genes (10): ORC1, PARP2, PSMB1, RCOR1, SAP130, SSNA1, TADA1, TBXA2R, TUBB, ZEB1

Column: 13073_2019_626_MOESM2_ESM.xlsx-NCM-Unnamed_193
Genes (10): ORC2, PCGF6, PSMB6, RFC1, SAP30, STXBP2, TADA2B, TCF12, UBE2T, ZMAT5

Column: 13073_2019_626_MOESM2_ESM.xlsx-NCM-Unnamed_194
Genes (9): ORC3, PDS5A, PSMD5, RFC2, SCLT1, SUZ12, TAF3, TCF4, UBE2V2

Column: 13073_2019_626_MOESM2_ESM.xlsx-NCM-Unnamed_195
Genes (9): ORC6, PHC3, PSMD7, RFC5, SGF29, SYCE2, TAF4, TGFB1I1, UBTF

Column: 13073_2019_626_MOESM2_ESM.xlsx-NCM-Unnamed_196
Genes (9): PAF1, PIAS1, PSME1, RHOH, SGO1, SYNE2, TAF5, THOC5, USP1

Column: 13073_2019_626_MOESM2_ESM.xlsx-NCM-Unnamed_197
Genes (9): PARG, PIAS4, PTBP1, RHOT1, SGO2, TAF5, TAF5L, THRAP3, USP28

Column: 13073_2019_626_MOESM2_ESM.xlsx-NCM-Unnamed_198
Genes (9): PARP2, PKP1, PTGES3, RING1, SKA1, TAF6L, TCP1, THY1, USP9X

Column: 13073_2019_626_MOESM2_ESM.xlsx-NCM-Unnamed_199
Genes (9): PCGF6, PLK4, RACGAP1, RMI1, SKA2, TAF8, TDG, TLE4, VRK1

Column: 13073_2019_626_MOESM2_ESM.xlsx-NCM-Unnamed_200
Genes (9): PCNT, PNP, RAD1, RSF1, SKP2, TDP1, TIMELESS, TLR4, WEE1

Column: 13073_2019_626_MOESM2_ESM.xlsx-NCM-Unnamed_201
Genes (9): PDS5A, POLD3, RAD23B, RTF1, SLBP, TERF2, TLE2, TRAPPC3, WRN

Column: 13073_2019_626_MOESM2_ESM.xlsx-NCM-Unnamed_202
Genes (9): PDS5B, POLE, RAD9A, SAP130, SLC29A1, TET2, TLE3, TRIM63, XPO1

Column: 13073_2019_626_MOESM2_ESM.xlsx-NCM-Unnamed_203
Genes (9): PKN3, POLE2, RALBP1, SAP30, SLX4, TIMELESS, TOP2A, TRIM9, XRCC3

Column: 13073_2019_626_MOESM2_ESM.xlsx-NCM-Unnamed_204
Genes (9): PLK4, POLE3, RBBP6, SCLT1, SMC1A, TINF2, TOPBP1, TRMT1, ZNF217

Column: 13073_2019_626_MOESM2_ESM.xlsx-NCM-Unnamed_205
Genes (9): POLA2, POLQ, RBBP8, SET, SKIC3, SMC2, TIPIN, TP73, ZWINT

Column: 13073_2019_626_MOESM2_ESM.xlsx-NCM-Unnamed_206
Genes (8): POLD3, PPIP5K1, RBM22, SGF29, SMC4, TLE2, TUBA4A, TWIST1

Column: 13073_2019_626_MOESM2_ESM.xlsx-NCM-Unnamed_207
Genes (8): POLE, PPP1R13L, RCOR1, SGO1, SPC24, TLE3, TUBB4B, USE1

Column: 13073_2019_626_MOESM2_ESM.xlsx-NCM-Unnamed_208
Genes (8): POLE2, PRDX1, REST, SGO2, SPDL1, TOPBP1, UBE2D3, USP11

Column: 13073_2019_626_MOESM2_ESM.xlsx-NCM-Unnamed_209
Genes (8): PPIH, PRKCI, RFC1, SKA1, SUV39H1, TP63, UBE2T, USP4

Column: 13073_2019_626_MOESM2_ESM.xlsx-NCM-Unnamed_210
Genes (8): PPIL1, PRKD2, RHOF, SKA2, SUV39H2, TP73, USP7, UTP11

Column: 13073_2019_626_MOESM2_ESM.xlsx-NCM-Unnamed_211
Genes (8): PPP1R12A, PROC, RHOV, SKA3, SYCE2, TUBGCP3, VIM, VPS72

Column: 13073_2019_626_MOESM2_ESM.xlsx-NCM-Unnamed_212
Genes (8): PPP2R3B, PRPF3, RMI1, SKP2, SYCP2, TUBGCP4, WDR12, WDR5

Column: 13073_2019_626_MOESM2_ESM.xlsx-NCM-Unnamed_213
Genes (8): PPP2R5D, PSEN1, ROR2, SLBP, SYNE2, UBE2T, WDR46, WWOX

Column: 13073_2019_626_MOESM2_ESM.xlsx-NCM-Unnamed_214
Genes (8): PPP2R5E, PSMA3, RSF1, SKIC8, SMC1A, TACC3, UQCRH, WWP1

Column: 13073_2019_626_MOESM2_ESM.xlsx-NCM-Unnamed_215
Genes (8): PRC1, PSMB6, RTF1, SMC2, TADA1, USP3, WIPF1, XRCC3

Column: 13073_2019_626_MOESM2_ESM.xlsx-NCM-Unnamed_216
Genes (8): PRKRA, PSMD5, RXRA, SMC4, TAF11, USP39, WNT5A, YEATS4

Column: 13073_2019_626_MOESM2_ESM.xlsx-NCM-Unnamed_217
Genes (8): PRPF3, PSMD7, S100A9, SPC24, TAF2, VPS51, ZEB1, ZWINT

Column: 13073_2019_626_MOESM2_ESM.xlsx-NCM-Unnamed_218
Genes (7): PRPF38A, PSME1, SDC1, SPDL1, TAF5, VPS72, ZFPM2

Column: 13073_2019_626_MOESM2_ESM.xlsx-NCM-Unnamed_219
Genes (7): PSMA3, PTBP1, SET, SSRP1, TAF9B, WDHD1, ZMAT5

Column: 13073_2019_626_MOESM2_ESM.xlsx-NCM-Unnamed_220
Genes (6): PSMB1, RACGAP1, SETD2, SUN1, TDG, WDR33

Column: 13073_2019_626_MOESM2_ESM.xlsx-NCM-Unnamed_221
Genes (6): PSMB5, RAD1, SF3B1, SUPT16H, TDP1, WNT10A

Column: 13073_2019_626_MOESM2_ESM.xlsx-NCM-Unnamed_222
Genes (6): PSMB6, RAD21, SGF29, SUV39H2, TFDP1, WNT11

Column: 13073_2019_626_MOESM2_ESM.xlsx-NCM-Unnamed_223
Genes (6): PSMC3IP, RAD51, SGMS2, SUZ12, TIMELESS, WNT4

Column: 13073_2019_626_MOESM2_ESM.xlsx-NCM-Unnamed_224
Genes (6): PSMD5, RAD9A, SGPL1, SYCE2, TK1, XRCC3

Column: 13073_2019_626_MOESM2_ESM.xlsx-NCM-Unnamed_225
Genes (6): PSMD7, RBBP6, SGPP1, SYCP2, TLE2, YEATS4

Column: 13073_2019_626_MOESM2_ESM.xlsx-NCM-Unnamed_226
Genes (6): RACGAP1, RBM22, SH3RF1, SYDE2, TOPBP1, YOD1

Column: 13073_2019_626_MOESM2_ESM.xlsx-NCM-Unnamed_227
Genes (6): RAD1, RCOR1, SIAH1, SYNE2, TPX2, ZC3H8

Column: 13073_2019_626_MOESM2_ESM.xlsx-NCM-Unnamed_228
Genes (6): RAD21, REL, SIAH2, TACC3, TUBA1B, ZNF143

Column: 13073_2019_626_MOESM2_ESM.xlsx-NCM-Unnamed_229
Genes (5): RAD51, REV1, SKA2, TADA1, TUBB

Column: 13073_2019_626_MOESM2_ESM.xlsx-NCM-Unnamed_230
Genes (5): RAD51C, RFC1, SKIL, TAF11, UBE2T

Column: 13073_2019_626_MOESM2_ESM.xlsx-NCM-Unnamed_231
Genes (5): RAD9A, RHOV, SLBP, TAF2, USP1

Column: 13073_2019_626_MOESM2_ESM.xlsx-NCM-Unnamed_232
Genes (5): RASGRP2, RMI1, SMAD1, TAF5, USP28

Column: 13073_2019_626_MOESM2_ESM.xlsx-NCM-Unnamed_233
Genes (5): RCOR1, RSF1, SMAD6, TAF7, USP30

Column: 13073_2019_626_MOESM2_ESM.xlsx-NCM-Unnamed_234
Genes (5): RFC1, RTF1, SMARCA5, TAF9B, VPS72

Column: 13073_2019_626_MOESM2_ESM.xlsx-NCM-Unnamed_235
Genes (5): RFC2, SDC1, SMC2, TDG, WDHD1

Column: 13073_2019_626_MOESM2_ESM.xlsx-NCM-Unnamed_236
Genes (5): RFC5, SDC4, SMC3, TIMELESS, WEE1

Column: 13073_2019_626_MOESM2_ESM.xlsx-NCM-Unnamed_237
Genes (5): RHOH, SENP1, SMC4, TOPBP1, WWOX

Column: 13073_2019_626_MOESM2_ESM.xlsx-NCM-Unnamed_238
Genes (5): RHOT1, SET, SMC6, TPX2, XPO1

Column: 13073_2019_626_MOESM2_ESM.xlsx-NCM-Unnamed_239
Genes (5): RIF1, SETD1A, SMNDC1, TUBB, ZNF217

Column: 13073_2019_626_MOESM2_ESM.xlsx-NCM-Unnamed_240
Genes (5): RING1, SETD2, SNW1, UBE2T, ZWILCH

Column: 13073_2019_626_MOESM2_ESM.xlsx-NCM-Unnamed_241
Genes (5): RMI1, SF3B1, SPTLC1, UBTF, ZWINT
